Paper: PMC12893608
Source: Rummagene, which extracts columns of genes from supplementary tables. Genes are given as human symbols even where the study used another organism, and not in the table's order.

Column: pone.0342565.s008.pdf-1-Gene_symbol
Genes (37): ACVR1B, AKT1, AKT2, ALK, AURKA, AURKB, AXL, BMPR2, BRAF, BTK, CDK2, CDK3, CDK7, CDK9, CHEK1, COQ8A, CSF1R, CSNK1D, CSNK1G2, DCLK1, DYRK1B, EGFR, EPHA2, ERBB2, ERBB4, FGFR2, FGFR3, FLT3, GSK3B, IGF1R, INSR, KIT, MAPK10, MAPK3, MAPK8, MAPK9, PTK2

Column: pone.0342565.s008.pdf-1-Gene_symbol_1
Genes (41): CDK16, KDR, MAP2K1, MAP2K2, MAP3K4, MAP3K9, MAPKAPK2, MARK3, MET, MKNK1, MKNK2, NTRK1, NUAK2, PAK1, PAK2, PAK4, PDGFRA, PDGFRB, PDPK1, PIK3C2B, PIK3CA, PIK3CG, PIM1, PIM2, PIM3, PLK1, PLK3, PLK4, PRKCE, RAF1, RET, RIOK2, ROCK2, SRC, SRPK3, STK11, STK32C, TEK, TGFBR1, TSSK1B, ZAP70
